Paper: PMC7286363
Source: Rummagene, which extracts columns of genes from supplementary tables. Genes are given as human symbols even where the study used another organism, and not in the table's order.

Column: v1.xml-Table_2-Locus_function
Genes (6): LRP2 INHBC BCAS3 UBE2Q2 STC1 VEGFA
